Paper: PMC10264567
Source: Rummagene, which extracts columns of genes from supplementary tables. Genes are given as human symbols even where the study used another organism, and not in the table's order.

Column: mmc1.pdf-0-Assay
Caption: A detailed Methods section is included in the **Supplemental Appendix**  Supplemental Data
Genes (17): CCL11 CCL25 ADA CCL3 CD5 CCL4 NGF ARTN AXIN1 CCL28 CD244 CD8A CCL23 CCL19 CD6 CD40 CCL20

Column: mmc1.pdf-1-CDCP1
Caption: A detailed Methods section is included in the **Supplemental Appendix**  Supplemental Data
Genes (16): CXCL1 HGF FGF19 IFNG CSF1 CXCL5 CXCL10 S100A12 CST5 CX3CL1 IL10RA GDNF CXCL11 CXCL6 DNER CXCL9

Column: mmc1.pdf-2-IL-10RB
Caption: A detailed Methods section is included in the **Supplemental Appendix**  Supplemental Data
Genes (18): LIF IL13 IL2 IL33 IL10 IL2RB IL17C IL4 IL20RA IL17A LIFR IL7 CXCL8 IL12B IL6 IL18 CCL2 IL5

Column: mmc1.pdf-3-MCP-2
Caption: A detailed Methods section is included in the **Supplemental Appendix**  Supplemental Data
Genes (17): TNFRSF14 SLAMF1 CCL7 OSM TNF TGFA LTA SULT1A1 TNFRSF9 NRTN MMP10 NTF3 TNFRSF11B KITLG CD274 CCL13 SIRT2

Column: mmc1.pdf-5-Target_Control
Caption: A detailed Methods section is included in the **Supplemental Appendix**  Supplemental Data
Genes (21): TNF IL13 IL27 IL5 C5 MIF TREM1 CXCL1 CXCL11 IL18 CXCL10 IL2 CCL1 IL6 IL1RN IL10 IL4 CCL2 CCL5 ICAM1 IL17A
